Paper: PMC8261504 (part 38 of 183)
Source: Rummagene, which extracts columns of genes from supplementary tables. Genes are given as human symbols even where the study used another organism, and not in the table's order.

Column: ADVS-8-2101458-s013.xlsx-S_Table_8_3_GSE21032-Unnamed_62
Caption: Supporting Table 8.3  Click here for additional data file
Genes (1411): AAAS, AARS2, AASS, ABCC11, ABCC3, ABCG2, ABHD1, ABR, ACACB, ACADM, ACAT2, ACKR3, ACOX1, ACSL5, ACTB, ACTN1, ACTN4, ACTR3, ACY1, ADAMTS3, ADCY6, ADCY9, ADD1, ADGRF4, ADGRG2, ADHFE1, ADISSP, ADNP, ADRA1D, ADRB3, AEBP1, AGRN, AGRP, AGXT2, AK3, AKAP19, AKIRIN2, AKR1D1, ALDH1A1, ALDH2, ALDH3A2, ALDH3B2, ALDH4A1, ALDOA, ALG3, ALG6, ALMS1, AMH, AMPD1, ANAPC1, ANAPC13, ANAPC2, ANKH, ANKRD33B, ANKRD37, ANXA1, ANXA5, AOC3, AOX1, AP1M2, AP2M1, AP4B1, APBA3, APEX1, APH1B, APMAP, APOBEC3B, APP, AQP3, ARAP2, ARG1, ARG2, ARHGAP1, ARHGAP18, ARHGAP26, ARHGAP29, ARHGAP5, ARHGEF12, ARHGEF4, ARHGEF9, ARID5B, ARL1, ARL4C, ARL6IP5, ARMCX5, ARPC2, ASB5, ASMTL, ASPA, ASPM, ASPN, ASTN1, ATAD3B, ATE1, ATF3, ATM, ATOX1, ATP11B, ATP13A3, ATP2C1, ATP5F1D, ATP5MC2, ATP6V0D2, ATP6V1B2, ATP6V1C1, ATP6V1C2, ATP6V1E1, ATP7B, ATXN2, ATXN7L3B, AURKA, B3GNT5, B4GALT3, BAIAP2, BATF, BBIP1, BCAP31, BCAT1, BCL11A, BCL2L1, BCL2L11, BCR, BDH2, BIRC2, BLCAP, BLNK, BLVRB, BMAL1, BMP7, BST2, BTBD3, BTG3, BTN3A2, BUB3, C1QBP, C1orf159, C5orf34, CA12, CABYR, CACNA1G, CACNA2D2, CACNB2, CACNG4, CACYBP, CAD, CADM1, CALB1, CALM2, CAMK4, CAMKV, CAMTA1, CANX, CAP2, CASP5, CASP9, CASZ1, CAT, CAVIN2, CBFA2T3, CBX4, CCDC170, CCDC6, CCIN, CCL2, CCL20, CCL3, CCL3L3, CCL5, CCNA2, CCNB1, CCNC, CCND1, CCND2, CCND3, CCNE1, CCNE2, CCNK, CCR10, CCSER1, CD14, CD163, CD19, CD200, CD320, CD34, CD3D, CD40, CD44, CD69, CD79A, CD82, CDC25A, CDC40, CDC42, CDC42EP3, CDC45, CDC50B, CDC6, CDH1, CDH6, CDK1, CDK2, CDKN2A, CDKN2B, CDKN2C, CDR2L, CDS2, CDT1, CEBPE, CELA1, CELSR3, CEMIP2, CENPA, CENPE, CENPF, CENPN, CENPU, CENPV, CEP290, CEP97, CERS2, CFLAR, CHAF1B, CHCHD5, CHKA, CHMP2A, CHMP4A, CHN1, CHPT1, CHRNB1, CHST13, CHURC1, CITED1, CITED2, CKAP4, CKB, CKM, CLCN3, CLDN20, CLDN9, CLEC10A, CLEC4F, CLIC5, CLK3, CLMN, CLN6, CLPTM1L, CLU, CMC1, CNN3, COL14A1, COL16A1, COL17A1, COL19A1, COL4A2, COL4A5, COL6A1, COL6A2, COL9A1, COMP, COQ3, COX6C, COX7C, COXFA4L3, CPE, CREB1, CREBBP, CRHBP, CRHR1, CRISP2, CRISPLD2, CRK, CRMP1, CRX, CRYAA, CRYZ, CSF2, CSGALNACT1, CSNK1D, CSNK1G2, CSPP1, CSRP1, CST3, CTBP2, CTNNB1, CTNNBL1, CTNND1, CTPS1, CTRB1, CTSB, CUL3, CUL9, CX3CR1, CXCL1, CXCL6, CXCL8, CYBA, CYC1, CYCS, CYLD, CYP19A1, CYP27A1, CYP27B1, CYP2D6, CYP39A1, CYP3A43, CYP3A5, CYTH4, CYTIP, DACH1, DAO, DAPP1, DAZAP1, DBT, DCANP1, DCP2, DCPS, DDIT4, DDT, DDX1, DDX10, DDX18, DDX23, DDX24, DDX3X, DDX3Y, DDX41, DDX5, DEPDC1, DEPTOR, DFFB, DGLUCY, DHFR, DHX33, DHX9, DKK1, DKK3, DLC1, DLK1, DNA2, DNAAF11, DNAH17, DNAJB5, DNAJC3, DNMBP, DNMT1, DOCK1, DPM1, DPYSL2, DRAM1, DRC3, DRD2, DSCC1, DST, DTL, DUOX1, DUOXA1, DUSP1, DUSP10, DUSP14, DUSP3, DUSP4, DUSP7, DYNC1H1, DYNC1I1, DYNC1I2, DYNLL1, DYSF, E2F1, E2F3, E2F7, E2F8, EBP, ECRG4, EDIL3, EDNRA, EDRF1, EEF1A2, EEIG1, EFCAB6, EFEMP1, EFNB3, EGFR, EHD1, EIF4ENIF1, ELAVL3, ELMO2, ELOA, ELOVL5, EMILIN2, EML2, EML4, EN2, ENAH, ENGASE, ENPP2, EP300, EPAS1, EPHA4, EPO, EPPIN, ERBB3, ERCC3, EREG, ERMAP, ETFDH, EXO1, EXOC2, EYA2, EZR, F13A1, FABP5, FADS1, FADS2, FAF1, FAM111A, FBL, FBRSL1, FBXW11, FCGR2A, FCRLB, FDFT1, FDPS, FES, FGD3, FGF13, FGF17, FGF19, FGF7, FGF9, FGFR3, FHL1, FHL2, FIGNL1, FJX1, FKBP4, FKBP5, FLT4, FMO4, FMOD, FN1, FNDC3A, FOS, FOSL2, FOXD1, FOXJ3, FOXK2, FOXO3, FRS2, FURIN, FXYD3, G0S2, G2E3, G3BP1, G6PC1, GAB1, GAB2, GABBR1, GABRG2, GADD45A, GALE, GALNT6, GALR1, GAPDH, GAS6, GATAD2A, GBA1, GCGR, GCHFR, GCLC, GCLM, GDF15, GEMIN5, GET1, GFUS, GGA1, GGA2, GIMAP1, GJA3, GJA4, GJB5, GNA11, GNA13, GNAI2, GNB3, GNB4, GNG11, GNG13, GNG5, GNPAT, GNS, GOLGA1, GPN1, GPR137B, GPR18, GPR183, GPR37, GPRC5B, GPX1, GRAP2, GRN, GRWD1, GSN, GSPT1, GSTM1, GSTM2, GTF2A2, GTF2H4, GTPBP1, GUCY1A2, GYG1, GZMA, H1-2, H2AC12, H2AC20, H2BC14, H2BC15, H2BC3, H2BC9, H4C11, H4C16, H4C8, HACD3, HACL1, HAO2, HAT1, HAUS1, HAX1, HBB, HBE1, HCK, HCLS1, HDAC3, HDGFL3, HECTD1, HEMGN, HERC2, HERC6, HERPUD1, HES6, HEXB, HEY1, HIGD1A, HINT1, HLA-DRB1, HLA-DRB3, HLA-DRB4, HLA-DRB5, HLA-F, HMGA1, HMGCL, HMGN3, HMOX1, HNRNPL, HNRNPR, HNRNPU, HOXB6, HOXC5, HPCA, HPRT1, HRK, HSD17B11, HSF2BP, HSP90B1, HSPA5, HSPA8, HSPB1, HSPBAP1, HSPH1, HTATIP2, HTR3B, HTT, HUS1, HYLS1, IARS1, IARS2, IDH3B, IDO1, IER3, IFI16, IFI27, IFI30, IFI35, IFI6, IFIT2, IFIT3, IFITM1, IFITM3, IFNA21, IFNA5, IFNA6, IFNGR1, IFRD1, IGBP1, IGF2BP3, IGFBP2, IGFBPL1, IGSF5, IKZF4, IL16, IL18, IL1B, IL1R2, IL1RAP, IL2RB, IL33, IL6, IMPA1, INHBC, INPP4A, INPP4B, INPPL1, IPO5, IPPK, IRAG2, IRAK1, IRF1, IRF2, IRS2, ISCA1, ISG20, ITGA10, ITGA6, ITGAM, ITGB1, ITGB7, ITM2B, ITPR1, ITPR2, ITPR3, ITPRIPL2, ITSN1, ITSN2, IVNS1ABP, JAG1, JAK1, JPH2, KALRN, KATNA1, KCNA4, KCNAB1, KCNJ15, KCNJ2, KCNJ5, KCNJ8, KCNK6, KCNQ1, KCTD12, KDM4B, KIAA1755, KIF11, KIFAP3, KLF10, KLF12, KLF4, KLF6, KLHL13, KLHL27, KLRC2, KPNA2, KRAS, KRT16, KRT17, KRT32, KRT6B, KRTAP5-9, L1CAM, LAMA3, LAMA5, LAMC1, LAMP1, LAP3, LAT, LATS1, LBH, LCN8, LDAH, LDB3, LDHB, LEF1, LEPROTL1, LETM1, LGALS3, LIG1, LIG4, LILRB4, LINS1, LMNB1, LMO2, LMO4, LNPEP, LPL, LRIT1, LRP6, LRRC3, LRRC40, LRRC4C, LTB, LUZP1, LXN, LY75, LY9, LYN, LYPLA1, LYRM1, MAD2L1, MAFB, MAFG, MAGED2, MAN1C1, MANBA, MAP2K2, MAP2K3, MAP2K7, MAP3K12, MAP3K14, MAP3K7, MAP3K8, MAP7, MAPK10, MAPK11, MAPK14, MAPK3, MAPK6, MARCKS, MARK2, MAT1A, MAZ, MBD2, MBL2, MC4R, MCAM, MCFD2, MCM10, MCM6, MCM7, MDC1, MDM2, ME1, MED24, MELTF, MEP1A, MEST, MFAP4, MGAT2, MGRN1, MICAL2, MIF, MKI67, MLF2, MLLT11, MLST8, MLXIPL, MMP13, MMP9, MN1, MORF4L1, MORN1, MRC2, MRPL15, MRPL19, MRPS12, MS4A1, MSMO1, MSX1, MT1X, MTDH, MTERF3, MTHFD2, MTIF2, MTRR, MTX2, MUC1, MVP, MXD1, MXD4, MXI1, MYB, MYCL, MYEOV, MYH2, MYL6, MYO9B, NAB1, NAMPT, NANOG, NARS1, NBN, NCAM1, NCAPG2, NCF1, NCK1, NCKAP1L, NCKIPSD, NCOA2, NDRG1, NDUFA5, NDUFC1, NDUFS3, NEB, NECTIN1, NEDD4, NETO2, NF1, NFATC1, NFATC2IP, NFKB1, NFKB2, NFKBIE, NFS1, NHP2, NIPAL3, NKX2-3, NKX2-8, NME1, NME3, NME5, NNMT, NOCT, NOLC1, NOX4, NPAS4, NPL, NPM1, NPPB, NPR3, NQO1, NR3C1, NR4A1, NRAS, NRBF2, NREP, NTRK3, NUB1, NUDT1, NUP107, NUP133, NUP153, NUP188, NUP37, NUP62, NUP85, OAS2, OAZ3, OCLN, ODC1, OLFML3, ONECUT1, OPN3, OR10H1, OR1N2, OR2H1, ORAI2, ORC1, ORC5, OSBP2, OSGIN1, OSMR, OSTF1, OXCT1, P4HB, PA2G4, PABPC1, PABPC4, PACC1, PALLD, PALMD, PANX1, PAPSS2, PARD6A, PBX3, PCBP1, PCBP3, PCDH11X, PCGF5, PCK1, PCLO, PCSK5, PDCD1, PDE1A, PDE4DIP, PDGFA, PDGFC, PDGFRA, PDHA1, PDK1, PDPN, PDXK, PELI1, PELI2, PERP, PEX39, PFDN4, PFKFB4, PGAP1, PGAP3, PGBD5, PGK1, PHC2, PHF2, PHGDH, PHLDA1, PHLDA2, PHLDA3, PI4KA, PIGW, PIK3AP1, PIK3C2G, PIK3CA, PIK3CD, PIK3CG, PIK3R1, PIK3R2, PIK3R3, PIK3R5, PIR, PITPNC1, PKD1L2, PKHD1, PLA2G2C, PLCB1, PLCG2, PLCL1, PLD1, PLEKHB2, PLEKHG2, PLIN2, PLK1, PLK2, PLOD2, PLOD3, PLP1, PLPP3, PLXNA3, PMAIP1, PMEPA1, PML, PNMA2, PNPLA7, POLA1, POLD1, POLE2, POLR2G, POLR3A, PON1, PPM1B, PPP1CB, PPP1R14A, PPP1R42, PPP2R1B, PPP2R2D, PPP3CA, PPP3CC, PREB, PRG4, PRIM1, PRIM2, PRKAA1, PRKAB1, PRKAR1A, PRKCE, PRKCH, PRLHR, PRLR, PROM1, PROSER1, PRPF4, PRPS1L1, PSAT1, PSD3, PSEN1, PSMA6, PSMB1, PSMB7, PSMB9, PSMC2, PSMC4, PSMC5, PSMD1, PSMD13, PSMD2, PSMD5, PSME1, PSMF1, PSMG2, PTCRA, PTEN, PTGER4, PTH, PTK2, PTPA, PTPN11, PTPN18, PTPN6, PTPRB, PTPRF, PTPRK, PTPRM, PTPRO, PTRH2, PTTG1, PUDP, PUM3, PXDN, PXYLP1, PYGB, PYGM, PYGO1, RAB11B, RAB14, RAB1A, RAB31, RAB3C, RAB9A, RABEP1, RAD21, RAD23B, RAD51, RAD54L, RALA, RALY, RAMP1, RANBP1, RANBP2, RANBP9, RANGAP1, RAP1A, RAP2C, RAPGEF4, RARRES2, RASA1, RASA2, RASIP1, RBFOX2, RBL2, RBM17, RBM3, RBMS1, RBMY1A1, RBP4, RCCD1, RCL1, RDH5, REL, RELB, RET, RETREG2, RFC2, RFC3, RFC4, RFK, RGN, RGS2, RGS3, RGS9, RHAG, RHEB, RHOA, RIGI, RIMKLB, RIPK4, RNASE1, RNF13, RNF144A, RNF151, RNF2, RPA3, RPIA, RPL17, RPL23, RPL23A, RPL26, RPL27A, RPL28, RPL29, RPL34, RPL5, RPS11, RPS18, RPS27A, RPS27L, RPS6KC1, RPS9, RRAGD, RRM1, RRM2, RSRP1, RUBCNL, RUNX1, RWDD3, RYBP, S100A10, S100B, SACK1H, SALL1, SALL2, SAP30, SAPCD1, SAR1B, SARAF, SAT1, SATB1, SBK1, SC5D, SCARB1, SCARB2, SCEL, SCP2, SDC4, SDE2, SEC23B, SEC61A1, SELENBP1, SELENOP, SELENOW, SEMA4B, SEMA6A, SERP1, SERPINA1, SERPINB1, SERPINB13, SERPINB2, SERPINE1, SERPING1, SERPINH1, SESN1, SESN3, SETD3, SETD7, SF3A2, SFRP2, SH3BP5, SH3GL3, SH3KBP1, SHANK2, SHC4, SHCBP1, SHTN1, SIAH2, SIKE1, SIL1, SIN3B, SIPA1L2, SIX6, SKA1, SKA3, SKP1, SKP2, SLC11A2, SLC12A1, SLC12A2, SLC15A3, SLC18A1, SLC1A3, SLC25A12, SLC25A27, SLC25A4, SLC25A45, SLC25A48, SLC27A2, SLC29A1, SLC30A1, SLC30A10, SLC32A1, SLC35A2, SLC35A3, SLC35B2, SLC38A2, SLC39A1, SLC3A1, SLC44A4, SLC5A3, SLC66A3, SLC6A1, SLC6A15, SLC6A6, SLIT2, SMAGP, SMC2, SMCP, SMDT1, SMN1, SMO, SMOX, SMPDL3A, SNAP23, SNAP25, SNRPB2, SNTB1, SOD1, SORD, SORL1, SOX1, SOX30, SP1, SPARC, SPCS3, SPEN, SPMIP4, SPPL2A, SPRR1B, SPRY1, SPTBN1, SQLE, SRA1, SRI, SRM, SRPX, SRSF2, SRSF6, SSBP3, SSRP1, SSTR2, ST3GAL1, ST3GAL4, ST6GAL1, STAMBP, STAT1, STAT4, STAT5B, STAT6, STIL, STK26, STRBP, STYXL1, SULF1, SULT1A1, SUMO1, SUPT16H, SUSD4, SVEP1, SWAP70, SYCE2, SYCP2, SYK, SYP, SYT17, SYTL1, SZRD1, TAAR6, TAB2, TAB3, TAC1, TAF1C, TALDO1, TARDBP, TAT, TBCA, TBK1, TBL1X, TBX18, TBX3, TBX6, TCEA2, TCEAL9, TCF7L2, TCP1, TEAD2, TENT4A, TESMIN, TF, TFDP1, TFPI2, TFRC, TGFB1I1, TGFB2, TGFBR2, THEMIS2, THY1, TIAM1, TIMP2, TJP2, TLR1, TLR2, TLR7, TMC4, TMCC1, TMED4, TMED5, TMEM121, TMEM143, TMEM158, TMEM168, TMEM176B, TMEM232, TMEM267, TMEM37, TMEM39A, TMPO, TMPRSS11A, TMPRSS2, TMSB15A, TMSB4X, TNF, TNFAIP3, TNFAIP6, TNFRSF1A, TNFRSF21, TNFRSF6B, TNFSF10, TNIK, TNIP1, TNNC2, TNNT1, TNP2, TNRC6C, TNS1, TNXB, TOP2A, TOX3, TP53, TP53I11, TPP2, TPTE, TRA2A, TRAF1, TRAF2, TRAF4, TRAM2, TRAPPC12, TREM1, TRIB1, TRIM25, TRIM27, TRIM38, TRIM52, TRIP13, TRMT1, TSPO, TTC23, TTI2, TTK, TTLL3, TUBA1A, TUBA1C, TUBB4A, TUBG1, TUG1, TWF1, TWIST1, TXNIP, TYMS, U2AF1, UAP1, UBA52, UBE2D1, UBE2D3, UBE2H, UBE2L6, UBE2M, UBE2S, UBQLN4, UCP2, UGT2B17, UGT2B4, UGT3A2, UMPS, UNC5B, UPB1, UQCRB, URB2, UROC1, USP15, USP18, USP47, USP7, UTY, VANGL2, VCAM1, VCAN, VCX, VDAC2, VEGFA, VPS26B, VPS37C, VRK1, VSIG10, WASF1, WDR53, WDR6, WEE1, WNT16, WWC1, YEATS2, YEATS4, YPEL5, YWHAH, YWHAZ, ZBTB20, ZBTB35, ZDHHC12, ZFHX3, ZIM2, ZKSCAN1, ZMAT4, ZMIZ2, ZNF175, ZNF189, ZNF222, ZNF260, ZNF287, ZNF395, ZNF419, ZNF423, ZNF425, ZNF462, ZNF560, ZNF652, ZNF93, ZSCAN10, ZSCAN2

Column: ADVS-8-2101458-s013.xlsx-S_Table_8_3_GSE21032-Unnamed_63
Caption: Supporting Table 8.3  Click here for additional data file
Genes (1378): A4GALT, AARS1, ABCA1, ABCA9, ABCC3, ABHD3, ABLIM3, ACADSB, ACKR3, ACLY, ACO1, ACYP2, ADAM10, ADAMTSL1, ADAT1, ADCY2, ADCY3, ADCY5, ADCY7, ADGRG1, ADGRG3, ADIPOQ, ADIPOR2, ADM, ADORA2B, ADRA1B, ADSS2, AEBP1, AFF4, AFP, AGR2, AGT, AHNAK, AHNAK2, AHRR, AHSP, AJAP1, AK5, AKAP12, AKR1A1, AKR1C1, AKT1, ALAD, ALCAM, ALDH9A1, ALPK2, AMACR, AMIGO1, AMOT, AMOTL2, AMPD3, ANAPC4, ANG, ANGPTL4, ANKLE2, ANKRA2, ANKRD44, ANLN, ANXA1, ANXA2, ANXA6, AOPEP, AOX1, AP1M2, APH1A, APLP2, APOB, APOBR, APOH, APOL1, APOL3, APPBP2, ARFIP1, ARHGAP10, ARHGAP21, ARHGAP25, ARHGAP35, ARHGDIG, ARHGEF10, ARHGEF18, ARHGEF3, ARL4C, ARSA, ARSK, ASCL1, ASIC1, ASIP, ASTN2, ATF3, ATG12, ATM, ATP11A, ATP2A2, ATP2B1, ATP2C2, ATP5F1D, ATP5MJ, ATP6V0C, ATP6V1C1, ATRN, ATXN7, AURKA, AUTS2, AZGP1, B3GAT3, B3GNT9, B4GALT1, BAIAP3, BANK1, BARD1, BASP1, BBC3, BCAR3, BCAT1, BCKDHB, BCL2, BCL2L1, BCL2L11, BCL3, BCL7B, BEND5, BET1, BEX3, BFSP1, BGN, BLCAP, BLM, BMP4, BMP5, BMP8A, BMPR1A, BRCA1, BRCA2, BRD2, BRD3OS, BRPF3, BTG2, BTK, BZW1, C1QA, C1QBP, C1orf54, C2CD2L, CA2, CACNB1, CACNB3, CADPS2, CALB1, CALM3, CAMK2A, CANX, CAPN15, CAPN7, CAPNS1, CAPS, CBLB, CBX3, CCL13, CCL3, CCL4, CCL5, CCL7, CCL8, CCNB1, CCNB2, CCND3, CCNE2, CCNG1, CCPG1, CCR1, CCR2, CCR5, CCR7, CCT2, CCT5, CD1B, CD200, CD24, CD27, CD3D, CD3E, CD47, CD5L, CD68, CD7, CD79B, CD82, CD86, CDC20, CDC20B, CDC42, CDH13, CDK1, CDK4, CDKN1B, CDKN2A, CDKN3, CDX2, CEBPA, CELA2A, CELSR2, CEMIP2, CENPN, CEP41, CEP57, CEP63, CEP68, CES1, CHPT1, CHST15, CIITA, CITED4, CKS1B, CLCN4, CLCN7, CLDN11, CLDN7, CLEC4G, CLIC4, CLP1, CMA1, COIL, COL1A1, COL1A2, COL4A1, COL4A5, COL5A2, COL8A2, COMMD3, COMP, COPA, CORO1A, CORO1C, COX11, COX4I1, COX6B1, COX6B2, COXFA4L2, CP, CPEB3, CPQ, CPSF1, CPSF4L, CPSF7, CPVL, CRACDL, CRAT, CRB3, CREBBP, CREG1, CRIP2, CRISPLD2, CRMP1, CRYAB, CRYM, CSF2, CSGALNACT1, CSNK1E, CSNK2A1, CSRP1, CST3, CTBP1, CTC1, CTNNB1, CTNS, CTSB, CTSD, CTSV, CWC25, CWF19L2, CX3CR1, CXADR, CXCL10, CXCL13, CXCL16, CXCL6, CXCL8, CXCL9, CXCR4, CYB561D1, CYB5A, CYB5B, CYP2B6, CYP2D6, CYP7B1, DAB2, DAPK3, DAPP1, DBF4, DBI, DCLK1, DCLK2, DCP2, DCTN2, DDX1, DDX17, DDX21, DEFB1, DENND10, DEPDC5, DHODH, DHRS3, DHRS4L2, DHX15, DIAPH1, DIO1, DLC1, DLD, DLK1, DMKN, DNAH1, DNAJB4, DNAJB5, DNAJB9, DNAJC3, DNM1L, DNTT, DOCK2, DOCK4, DPEP2, DPYD, DPYSL3, DRC3, DRD3, DSP, DTL, DUSP10, DUSP22, DUSP5, DUSP6, DYRK1A, E2F8, EBLN2, ECI1, ECM1, ECSIT, EDNRB, EEF1D, EFEMP1, EGF, EGFR, EGR1, EHBP1, EHD4, EHHADH, EIF3D, EIF3J, ELANE, ELAPOR1, ELAVL1, ELF3, ELK1, ELL, ELOVL6, EMID1, EML6, EMP3, ENAH, ENDOG, ENO1, ENPP2, EPHA1, EPHA8, EPHB3, EPHX1, ERBB2, ERCC1, ERCC5, ERH, ERMP1, ERRFI1, ESCO2, ESRRG, ESYT1, ESYT3, ETHE1, ETS1, ETS2, EVI2A, EXOSC5, EXOSC8, EZH2, F11R, FABP4, FABP6, FAM117A, FAM178B, FARS2, FAS, FASLG, FASN, FBXO2, FCGR2B, FERMT1, FERMT2, FERRY3, FES, FEZ1, FFAR4, FGF13, FGF19, FGF7, FHL2, FNDC8, FOSL1, FOXB1, FOXD1, FOXL2, FOXM1, FRAT1, FSCN1, FSCN2, FUS, FUT9, FXR1, FYN, FZD2, FZD6, FZD8, G2E3, GAB2, GABBR2, GABRG3, GADD45G, GAL, GALK1, GAS2, GBP1, GCN1, GCSH, GDI2, GFPT1, GFUS, GHITM, GHSR, GJA1, GJB5, GJD3, GLB1L2, GLI3, GLRX5, GLUD1, GM2A, GNA15, GNAI3, GNE, GNG4, GNG7, GNPAT, GNPDA1, GNPNAT1, GNS, GOSR2, GP6, GPANK1, GPAT4, GPATCH4, GPCPD1, GPD1, GPHN, GPM6A, GPR65, GPR84, GPX7, GRAP2, GRB14, GREM1, GRHL3, GRIN1, GSE1, GSK3B, GSN, GSTA5, GSX2, GZMB, H2AC25, H2AX, H2AZ2, H2BC14, H2BC5, H2BC9, H3-3A, H3C14, H4C2, H4C3, H4C8, HABP2, HACD3, HACE1, HAND2, HAO1, HAPLN2, HARS1, HAS2, HAUS1, HAUS5, HBP1, HCK, HDAC10, HEBP2, HEPH, HERC4, HES5, HFE, HLA-DPB1, HLA-DRB1, HLA-DRB3, HLF, HMGN2, HNF1A, HOMER1, HOXA5, HOXD10, HPX, HRAS, HSD17B4, HSD3B2, HTR1B, HUS1, HYOU1, IBTK, ICAM1, ID1, IDO1, IER2, IER3, IER5, IFI16, IFI44L, IFI6, IFIT1, IFITM2, IFNA10, IFNA6, IFNA7, IFNB1, IFT57, IGF2BP1, IGF2R, IGFBP4, IGSF1, IGSF3, IL12RB2, IL13RA1, IL13RA2, IL15RA, IL18, IL1B, IL2, IL33R, IL4I1, IL6, ILK, IMPA2, INA, INPP5A, INPP5E, INPP5J, INS, IRAK2, IRAK3, IRF4, IRF6, IRF9, IRS1, IRX5, ITGAE, ITGB6, ITGB8, ITIH5, ITM2A, ITPR3, IVD, JADE1, JADE2, JAM3, JAML, JTB, JUN, JUND, KALRN, KANK4, KAT2A, KAT7, KCNAB2, KCNE3, KCNJ2, KCNJ9, KCNS3, KDELR2, KIAA2013, KIF20A, KIF23, KIF3B, KIFAP3, KL, KLC1, KLF10, KLF2, KLF6, KLF9, KLHL5, KRABD3, KRR1, KRT16, KRT18, KRT19, KRT6A, KRT7, KRTAP5-8, KSR1, LAMB1, LAMB3, LAMTOR5, LAPTM4B, LAT, LBP, LCN2, LDLR, LEMD3, LEPR, LGALS1, LGALS3, LGALS9, LGALSL, LIF, LIG1, LILRA5, LIMK1, LIPE, LIPH, LLPH, LMTK2, LONP1, LPAR5, LPGAT1, LRP8, LRR1, LRRC15, LRRC3, LSM1, LSM4, LUM, LY75, LY96, LYRM2, MAF, MAFA, MAFG, MALT1, MAN1A1, MAN2A2, MAP2K1, MAP2K5, MAP3K5, MAP3K7, MAP7, MAPK11, MAPK12, MAPK13, MAPK4, MAPK9, MAPKAPK2, MARCKS, MAT2B, MBD2, MBD3L1, MBOAT7, MCAM, MCF2L, MCL1, MCTS1, MDK, MDP1, MED12L, MED31, MELK, MERTK, MFAP5, MGMT, MGST3, MIB1, MKRN1, MLH1, MLPH, MLST8, MMD, MMP1, MMP10, MMP14, MMP7, MMP8, MMP9, MMRN2, MOB3A, MORC1, MPC1, MPDZ, MPO, MRPS21, MSH3, MSN, MSX2, MT1E, MT1F, MTCH2, MTCL1, MTDH, MTO1, MTR, MUC20, MYB, MYBL1, MYBL2, MYEOV, MYH11, MYH4, MYL11, MYLIP, MYO15A, MYO1F, MYOF, NAA15, NAGS, NANOG, NAPA, NAT2, NAV2, NAXD, NBEA, NCALD, NCAM1, NCOA2, NCOA3, NCOR1, NDC80, NDN, NDRG1, NDUFA6, NDUFB6, NDUFC2, NDUFS6, NDUFV1, NECTIN2, NEK7, NELFA, NEMP1, NEURL1B, NEURL4, NF1, NFE2L2, NFKB2, NFKBIZ, NHLRC2, NID2, NIPAL3, NIPBL, NKIRAS2, NKTR, NLRC3, NLRP3, NME1-NME2, NMU, NOAZFP, NOP16, NOS2, NOTCH1, NPAS2, NPAS3, NPAT, NPB, NPC1, NPC2, NPY1R, NR1D2, NR3C1, NRAS, NRCAM, NRIP1, NRN1, NRP2, NTF4, NTRK1, NTSR1, NTSR2, NUAK1, NUBP1, NUCB2, NUCKS1, NUDT1, NUDT3, NUP160, NUP43, NUSAP1, NXPE4, OCA2, OCEL1, OCLN, OCM2, ODAPH, OGG1, OLA1, OR1N1, OR2A42, OR4N2, ORAI2, ORC1, ORC2, OSBPL11, OSMR, P2RX5, PA2G4, PACSIN2, PADI1, PAFAH1B3, PAK1, PAK4, PALM2AKAP2, PAPOLB, PARM1, PARP2, PATZ1, PAX6, PAX8, PBX3, PCBP2, PCF11, PCK2, PCLAF, PCLO, PCYT1B, PDCD2, PDCD6IP, PDE1A, PDE1B, PDGFA, PDHX, PDLIM1, PDLIM3, PDXDC1, PEBP1, PELI1, PELI2, PER1, PER2, PER3, PEX2, PEX3, PFDN2, PFKFB3, PGAM1, PGLS, PGP, PHB2, PHC1, PHF11, PHGDH, PHKB, PHLDA1, PHLDA2, PHLDB2, PHTF2, PI4K2A, PICALM, PIEZO2, PIK3CB, PIK3CG, PIK3R1, PIK3R6, PIM1, PIP4K2A, PKP1, PKP3, PLAT, PLCB1, PLCB4, PLCG1, PLCL2, PLEKHA2, PLEKHA5, PLEKHG2, PLG, PLIN2, PLK1, PLK2, PLOD2, PLOD3, PLS3, PLXNC1, PMEPA1, PMP2, PMVK, PNPLA2, PNPLA6, PNPO, PODXL, POLA1, POLD3, POLH, POLR2F, POLR2H, POLR3D, POMC, POSTN, POU3F1, PPARGC1A, PPFIBP1, PPL, PPM1M, PPP1R15A, PPP1R3C, PPP1R8, PPP2CB, PPP2R2A, PPP2R2C, PPP2R5A, PPP2R5D, PRC1, PRDM1, PRDX1, PRDX3, PRDX6, PRELP, PRIM1, PRIM2, PRKAA2, PRKAR1B, PRKCE, PRKCG, PRL, PRMT1, PRMT5, PRPF18, PRR7, PRRC2A, PRRC2B, PRRG4, PRSS3, PRUNE1, PRUNE2, PRXL2A, PSEN1, PSIP1, PSMA5, PSMA7, PSMB10, PSMB2, PSMB4, PSMB8, PSMC3, PSMC5, PSMC6, PSMD11, PSMD2, PSMD3, PSMD6, PSMD7, PSME1, PSME2, PSMF1, PSMG1, PTBP3, PTGDS, PTGER4, PTGFRN, PTGS2, PTK7, PTMS, PTP4A1, PTPN2, PTPRC, PTPRCAP, PTPRG, PTPRN2, PTPRZ1, PTS, PTTG1IP, PUM2, PXN, PYHIN1, QDPR, QKI, QRSL1, RABEPK, RAC1, RAD21, RAD50, RAD51AP1, RAD51D, RAD54B, RAD54L, RAF1, RALA, RAMP3, RANBP9, RANGAP1, RAP1B, RAP2A, RAPGEF3, RAPH1, RASA3, RASAL1, RASGRP1, RASGRP3, RASSF4, RASSF9, RBBP7, RBM33, RBM34, RBM6, RBMS1, RBX1, RCHY1, RCOR3, RELA, RESF1, RFC4, RGS19, RGS2, RGS4, RHOA, RHOB, RHOD, RHOG, RHOU, RIF1, RIMBP2, RNASEH2B, RNASEL, RNF4, RNH1, ROBO3, RPA2, RPL10L, RPL18, RPL18A, RPL22L1, RPL24, RPL27, RPL3, RPL35A, RPL39, RPL5, RPN2, RPP40, RPS16, RPS2, RPS27, RPS29, RPS3, RPS3A, RPS6, RPS6KA2, RPS6KC1, RPSA, RRAGD, RRBP1, RSL1D1, RSL24D1, RTN4, RUNX1T1, RUNX2, RUVBL2, RXRA, RYBP, RYR2, S100A11, S100A12, S100A8, S100A9, S100P, S1PR1, S1PR2, SAA1, SAA4, SAC3D1, SACK1B, SAMD1, SAMD10, SAR1A, SAT1, SAXO6, SBDS, SCML1, SDSL, SEC24B, SEC62, SEH1L, SEMA3C, SEMA6A, SERF1A, SERPINA11, SERPINE2, SERPINF1, SERPINI1, SESN2, SFPQ, SFXN5, SGCG, SGPL1, SH2B2, SH2D2A, SHC1, SHMT2, SIAH2, SIGLEC5, SIM1, SIN3B, SIRT3, SIVA1, SKI, SKP2, SLA, SLC11A2, SLC13A3, SLC16A1, SLC16A2, SLC16A8, SLC17A7, SLC18A2, SLC1A5, SLC20A2, SLC25A32, SLC25A46, SLC29A1, SLC2A3, SLC30A10, SLC31A2, SLC34A3, SLC35E2B, SLC37A4, SLC39A14, SLC3A2, SLC4A1, SLC50A1, SLC6A2, SLC6A4, SLC6A8, SLC7A11, SLC7A5, SMAD2, SMARCE1, SMC2, SMIM14, SMNDC1, SMOX, SMPD2, SNRPB2, SNRPD1, SNRPE, SNTA1, SNX4, SNX5, SOCS2, SON, SORBS2, SOX10, SOX12, SOX17, SOX18, SOX4, SOX5, SOX9, SP110, SPAG5, SPARC, SPEF1, SPOCK1, SPOCK2, SPOCK3, SPOP, SPRY4, SPSB1, SPSB2, SPTBN4, SRC, SREBF1, SRF, SRGN, SRPX, SRSF1, SRSF10, SRSF2, SRSF3, SRSF7, SSBP1, SST, SSX1, ST3GAL1, ST7, STAB1, STAB2, STARD7, STAT1, STAT3, STEAP1, STIP1, STK32C, STMN1, STOM, STOML2, STRAP, STRIP1, STS, STX3, STX4, SULT1A3, SUMF1, SV2B, SYNE3, SYNGR3, SYNJ1, SYT9, TAF1C, TAF1D, TAF5, TAF5L, TAGLN, TAGLN2, TAL1, TAP1, TAP2, TAX1BP1, TBKBP1, TBL1XR1, TCF19, TCF3, TCF7L1, TDG, TDRD1, TESC, TESMIN, TGFB1, TGFB1I1, TGFBR1, TGFBR3, THRA, TIAM1, TIMELESS, TIMM10, TIMM50, TIPRL, TJP1, TJP2, TLE1, TLNRD1, TLR2, TM7SF2, TM9SF4, TMCO1, TMED2, TMEM106C, TMEM17, TMEM268, TMEM41A, TMEM45A, TMOD3, TMPRSS2, TNF, TNFAIP2, TNFAIP8, TNFRSF10B, TNFRSF1B, TNFRSF25, TNMD, TNPO1, TNRC6A, TNS1, TOE1, TOP2A, TOPBP1, TOR1AIP2, TOX2, TP53, TP53INP1, TP53RK, TPI1, TPM2, TPM4, TRAF2, TRAM2, TRAPPC13, TRIB2, TRIM21, TRIM33, TRMT61B, TRO, TSC2, TSC22D1, TSPAN8, TTK, TTLL11, TTPA, TTR, TUBAL3, TUBB3, TUBB4B, TUBGCP4, TUBGCP5, TXNIP, TXNRD2, TYMP, TYMS, TYROBP, UBE2C, UBE2D2, UBE2V2, UBR2, UBXN4, UCP2, UGCG, UGT1A9, UGT2B15, UGT2B7, UGT3A1, ULBP3, UNC13B, UNC5A, UNC93B1, UNG, UPB1, UQCRC1, USP14, UTP4, UTS2R, VCAM1, VCL, VDAC1, VDAC2, VIP, VKORC1, VLDLR, VPS13B, VPS37B, VPS54, VTA1, VWA5A, WASF2, WASHC3, WASHC4, WDFY1, WDHD1, WDR43, WDR45B, WDR81, WEE1, WFDC1, WNK2, WNT7B, WRAP53, WSB2, WSCD1, WWOX, XBP1, XCL2, XPO1, XRCC6, YES1, YWHAZ, ZBED4, ZBTB5, ZC3H3, ZFP36, ZMIZ1, ZNF148, ZNF222, ZNF23, ZNF263, ZNF292, ZNF341, ZNF358, ZNF483, ZNF589, ZNF594, ZNF721, ZNF83, ZPLD1, ZYX
